Gene lists read by software from the paper's tables and supplementary files (Rummagene). Names were converted to human gene symbols, whatever the organism studied; row order is not kept.

Genes (34): KRT8, CCND1, JUN, CCNE1, PTGS2, CSF1, AKT1, TFF3, GRB7, IL6, ERBB2, TGFB1, ATM, CDKN1A, BIRC5, CDKN1C, MUC1, KRT18, IGFBP3, EGFR, ESR1, GSTP1, MMP2, SLC39A6, SFRP1, IDO1, CDH1, CCND2, MMP7, PLAU, NOTCH1, MKI67, IGF1R, RB1
Column: ijms-24-09569.nxml--Oncogenes
Caption: analyze the modulation in expression of genes responsible for EMT at the RNA level. **Table 1**  Modulation in gene expression of MDA231 cells after treatment with CVMSCs: differential gene expression was observed in MDA231 cells after treatment with CM at 25% and with preconditioned CVMSCs at 1:5 ratio. The results were normalized with untreated controls and with GAPDH as an internal control. RT-PCR was performed using RT2 Profiler Kit™, as described in the Materials and Methods section. Three independent experiments were performed using CM and cells isolated from five placentas. Data are expressed as fold change calculated from the ΔΔ−2 valuesGene SymbolAKT1ATMBIRC5CCND1CCND2CCNE1CSF1EGFRERBB2ESR1GRB7GSTP1IDOIGF1RIGFBP3IL6JUNKRT18KRT8MKI67MMP2MMP7MUC1NOTCH1PLAUPTGS2SLC39A6TFF3TGFB1Tumor Suppressor GenesCDKN1ACDKN1CIFN-γCDH1RB1SFRP1

Genes (24): IGFBP3, GSTP1, CCND1, IGF1R, MMP2, MKI67, IL6, ATM, IDO1, MMP7, CSF1, JUN, NOTCH1, AKT1, KRT18, ESR1, ERBB2, EGFR, CCNE1, CCND2, KRT8, GRB7, BIRC5, MUC1
Column: ijms-24-09569.pdf-0-Unnamed_1

Genes (10): SFRP1, TGFB1, TFF3, RB1, CDH1, PTGS2, SLC39A6, CDKN1C, PLAU, CDKN1A
Column: ijms-24-09569.pdf-1-Unnamed_1

Paper: PMC10253955
